Source: Rummagene, which extracts columns of genes from supplementary tables. Genes are given as human symbols even where the study used another organism, and not in the table's order.

Genes (5): ERF, ETV3, SLC4A1, SLC4A3, SLC4A9
Column: peerj-06-5844-s001.xls-Exp1_raw_data-Design_Errors; peerj-06-5844-s001.xls-Exp2_raw_data-Design_Errors
Caption: of the University of Trieste thus approved the informed consent. Dataset is available as (**Data S1**)  Data S1. Dataset of raw data of Experiment 1 and Experiment 2  Click here for additional data file

Paper: PMC6211266
